Paper: PMC11923367
Gene lists read by software from the paper's tables and supplementary files (Rummagene). Names were converted to human gene symbols, whatever the organism studied; row order is not kept.

Column: 41598_2025_Article_93695.nxml-Table_1-Ensemble_ID; 41598_2025_Article_93695.nxml-Table_1-Symbol_name
Genes (5): U2SURP, MATR3, PRPF38B, SRSF10, ZBTB35

Column: 41598_2025_93695_MOESM2_ESM.xlsx-Table_S2-Unnamed_1
Genes (277): FAIM, TFAP2A, SETMAR, WDR53, DPH3, ZNF483, SHARPIN, ADAM19, FBXO22, EFCAB14, RPAIN, ACSBG1, INPP4B, RNASE4, GLYCTK, INPP5F, CHIC1, MNT, SLC39A13, CROT, PAQR3, BCLAF1, TMX2, CD300LG, PARPBP, MOSPD2, MFF, CNOT2, KTN1, DBP, MRPL2, CENPM, ATXN2L, UQCC5, NDUFA13, EIF4E2, FBXL8, WDR55, SEC31A, HNRNPH1, MTFR1L, MYO10, SLC41A3, DDX31, RBCK1, ASL, FNBP1, USE1, ANAPC11, ANKRD42, EIF5A, NDUFA3, ODF2, BMP7, ZNF81, RGS3, PADI2, OBSL1, ANG, ASTN2, MME, KICS2, ELOB, CDC45, S100A13, CTSH, ZNF713, MPRIP, PRKCB, CSMD2, CLCN2, ETFA, PINX1, SCMH1, TIMCC, SPTBN1, SH3GL3, ZNF83, TGIF1, TTC14, IER2, NDUFB4, APOO, CCDC171, UBE2Z, MYO5A, STEAP2, EIF4A2, EGFR, UPF3A, SEMA6B, SMIM8, IDS, FIP1L1, PGS1, DHPS, HYPK, C2orf76, ZHX3, MPHOSPH6, SLC25A17, IRAK1BP1, RRBP1, CRYAB, SERPINE2, SKA2, SLC3A1, WNT9B, CD44, FAM156B, MAP4K3, TP53BP2, PACSIN2, PRPS1, MRPL21, ZSCAN21, PSPC1, SYP, NR1H3, COPS8, POFUT3, THOC3, TTYH2, TRPT1, VPS33A, MAFF, PCNA, EXOSC9, TRPV3, MCRIP2, RACK1, KCNN2, SUFU, SMPD1, COPS7A, LACTB2, C15orf61, NPIPB3, RBM48, TMEM108, PRKAR1A, ZNF780A, KAT8, GTF2IRD1, BCKDK, ZBP1, GALNT15, CFL1, FLT4, ING2, HDAC9, WDR45, WNK1, PHACTR2, FAM9C, PKP4, HPS4, HIF3A, ANAPC15, DNAJB2, TBC1D7, SHTN1, RELL1, ESR2, AK9, SCD5, CYB561A3, TSHZ3, PLCB3, FBLIM1, YPEL1, ZMYM3, GARIN2, MRPL55, PLEKHA4, DNAJB12, PTPRC, S100A4, TRMT1, CUX1, CEP128, IFI44, YWHAZ, MTMR14, BLOC1S1, P2RX4, POLL, SRP68, PLXNB3, CSAD, CIDEB, EPS15L1, CHMP2A, ALDH1L2, ZNF506, FPGT, RPS24, PNKP, NFYC, NARF, UAP1, YPEL3, SAXO6, SLC35G1, RANGRF, ERN1, CD63, RHBDL2, MAGT1, GNPDA2, ACIN1, UBE2I, ANGPT2, SSU72, MMAB, USP6NL, ADAMTSL1, DPAGT1, PCID2, STK32C, BID, HSH2D, RTKN, RNF167, HDAC10, CNOT7, ITSN1, ZCCHC10, BCAS1, SH2B1, UFM1, IFI27, PRR5, SMARCA4, ANO10, ZNF793, FRA10AC1, PRMT7, PARP8, MGAT4A, S100A1, MED16, KCTD13, CA6, RNF34, SLC45A4, MXI1, UBAP2L, FBH1, GPNMB, GPATCH2, PDK1, MTURN, FAM89B, MPST, FAM227A, ATF5, GIT2, TRAPPC1, NPL, DDB1, ARHGEF39, CNTRL, SHLD2, UBA52, XPNPEP1, ZNF675, MFSD12, RBM39, SLC25A46, STOML1, DNASE1, ADGRG1, HNRNPC, SYT17, YIPF1, MRNIP

Column: 41598_2025_93695_MOESM2_ESM.xlsx-Table_S3-Unnamed_1
Genes (398): PQBP1, WDR83, DHX9, PPM1G, RNF34, RBM27, DNAJC6, CDK12, FMR1, RBM42, CWC22, CSN3, THOC2, NOSIP, RALY, ZNF830, VIRMA, HTATSF1, CIRBP, SYF2, CELF4, CCDC12, ZCCHC8, MOV10, ZC3HAV1, PRPF31, FAM50A, ZMYM3, FUBP1, PPIH, ACIN1, CCAR1, TXNL4A, BCAS2, DHX16, THOC6, ZC3H18, TRIM24, RBMX2, C9orf78, U2AF2, GPATCH3, DHX57, LSM10, CLASRP, PPP1CA, SF3B2, BUD31, NCBP1, YBX1, PRPF6, ILF3, SRSF10, HNRNPC, DDX46, DDX39A, PRPF38B, HNRNPCL1, RAVER2, SF3A1, CDK11A, NOVA1, SRSF8, RBM7, SNURF, NOVA2, HNRNPH2, ELAVL3, ZRSR2, SRSF2, DHX36, SNRNP40, SRSF7, CLNS1A, U2AF1, PNN, PPIL3, GPATCH1, ZNF346, SNRNP48, RBM26, MSI2, RBM4, LSM6, HSPA5, SRSF3, NCBP3, YJU2B, RBM39, HSPA1B, INTS5, PCBP2, PDCD7, HNRNPF, SREK1, PRPF40B, RBMX, EIF4A3, RALYL, ALYREF, FAM50B, SNW1, PAXBP1, RBM23, CPSF6, MATR3, C1QBP, HSPA8, HNRNPUL1, DHX38, ZFR, CD2BP2, RBM25, PCBP4, PUF60, FUS, HNRNPA1, FRG1, GEMIN5, TAF15, LSM2, GPKOW, TTC14, SRSF11, LSM7, PTBP1, RBM15, CACTIN, PRPF38A, PPWD1, SNRNP200, HNRNPA3, ZC3H4, CELF6, UBL5, SNRPE, BUB3, PCBP1, RBM45, RNPS1, USP39, GPATCH11, HNRNPLL, WBP11, INTS6, PRP4K, DDX5, TOPORS, TRA2B, MBNL1, MBNL3, TRIR, DDX6, RNF113A, KHDRBS3, CLK1, DDX41, NONO, CDK10, AQR, SF1, AGGF1, DDX3Y, WDR77, NCBP2, RBM8A, KHDRBS1, PSEN1, SNRNP25, HSPB1, GRSF1, PPP1R8, DDX18, SF3A3, ELAVL2, RBM3, DDX21, SYNCRIP, MFSD11, PLRG1, SNRNP35, HNRNPH1, THOC5, CLK3, SAP30BP, SRSF4, DDX17, SF3B5, ZC3H13, HNRNPL, ELAVL1, SNRPB, DDX19B, ZNF207, QKI, DDX20, NAA38, CLK2, SNRPB2, PPIL1, SRPK1, THOC7, ZCCHC10, NUDT21, DDX39B, SLU7, PRPF40A, SNRPN, HNRNPUL2, U2AF1L4, SFPQ, ZMAT5, RNF20, HSPA1A, CELF2, RBM4B, CCNQ, CELF1, NKAP, HNRNPU, PRPF4, YJU2, HNRNPK, TRA2A, SNRNP70, CCAR2, SEC31B, ILF2, RBM15B, CLK4, LUC7L3, SART1, RBFOX2, PHF5A, ELAVL4, RBM22, SNRPC, SAP18, DDX42, TCERG1, CRNKL1, FUBP3, SUGP1, CDC5L, RBMS1, WTAP, RBM14, SRSF9, PSIP1, NRIP2, SNRNP27, TNPO1, HNRNPM, CELF5, STEEP1, LUC7L, DNAJC8, EIF2S2, LSM8, LUC7L2, HNRNPDL, SNRPD1, CTNNBL1, RAVER1, PRPF3, SNIP1, RBBP6, PABPC1, TIA1, PPIL4, RACK1, XAB2, ZMAT2, ESS2, SPEN, U2SURP, HNRNPAB, DDX1, DHX35, DDX50, INTS7, LENG1, MYEF2, LSM5, CHERP, SNRPD3, WBP4, SF3B4, BUD13, HNRNPH3, NUMA1, ARGLU1, PPIL2, SNRPA, THOC1, INTS3, FRA10AC1, JUP, INTS6L, CWC25, EIF3A, CDC40, INTS4, SMU1, HNRNPA2B1, CELF3, SRSF1, RBMXL2, PRPF18, PRPF8, INTS1, RBM17, DDX23, EFTUD2, RNPC3, PRPF19, HNRNPA0, SRPK3, DDX19A, MTREX, TOE1, EEF1A1, MFAP1, SRRM2, CFAP20, GPATCH8, MBNL2, RNF40, SRPK2, GEMIN2, SF3A2, KHSRP, BAG2, RBM10, PRMT5, FAM32A, RNF213, SF3B6, HNRNPCL3, BCAS1, ZCRB1, TIAL1, PCBP3, DHX40, SRSF6, LSM3, ZBTB35, IK, NELFE, SSB, TFIP11, SRRM1, HNRNPR, RBM47, RBM5, SDE2, PTBP2, RBMXL1, DHX34, LSM1, LSM4, KIN, DDX3X, CWC27, IGF2BP3, SNRPA1, PPIE, SMNDC1, SNRPG, SNU13, SNRPF, CWC15, HNRNPD, PTBP3, ISY1, SRSF12, SMN1, DDX27, ZC3H11A, TOP1MT, DHX30, YBX3, SRSF5, SF3B1, PRPF39, MSI1, SNRPD2, PPIG, THOC3, THRAP3, DHX8, SF3B3, SRRT, DHX15, MAGOH, NSRP1, ZNF326, PRCC
